Paper: PMC2912898
Gene lists read by software from the paper's tables and supplementary files (Rummagene). Names were converted to human gene symbols, whatever the organism studied; row order is not kept.

Column: 1472-6963-10-202.nxml--General_Practitioner
Caption: 106 Belgian GPs participated. 83% were male and 17% were female (in Belgium dd. 31/1**2**)  Composition of the French Speaking Focus Group Discussions (FGDs)GP1GP2GP3GP4GP5GP6GP7GP8GP9
Genes (6): GP5, GP9, GP2, GTPBP1, CD36, GP6
